Paper: PMC9822106 (part 155 of 178)
Source: Rummagene, which extracts columns of genes from supplementary tables. Genes are given as human symbols even where the study used another organism, and not in the table's order.

Column: pcbi.1010761.s009.xlsx-Fib_GEMs-V2557
Genes (19): EPB42, GPCPD1, CNST, PITPNC1, MLYCD, KDM4C, MT1H, CEMIP2, HNRNPUL2, RASGEF1B, SARDH, RHOJ, KIF3A, SWSAP1, GPX1, FOSB, ARIH2, ZNF559, ZNF480

Column: pcbi.1010761.s009.xlsx-Fib_GEMs-V2558
Genes (17): TSLIG2, RCBTB2, NPC1, GLIPR2, SYNGAP1, RASGRP1, SIRPB1, SYNM, ZNF264, RPGR, POLM, UTY, CYGB, ZCCHC10, PHKG1, R3HDM1, UXS1

Column: pcbi.1010761.s009.xlsx-Fib_GEMs-V2559
Genes (18): TP53INP1, FOXK2, TCHP, BTN3A3, ZNF829, TLR2, MPP1, FCHO1, SLF2, SLITRK4, RAD54L2, CEP135, APC, GLYR1, SLC36A4, NRDE2, CDK1, WASHC1

Column: pcbi.1010761.s009.xlsx-Fib_GEMs-V2560
Genes (16): ZFP14, SSBP2, CSF3R, TMEM63A, HSP90AA1, CCN2, TBCD, JOSD1, ATR, L3MBTL3, TRIM59, PRSS23, ATXN7L1, PYROXD1, RCSD1, EHMT2

Column: pcbi.1010761.s009.xlsx-Fib_GEMs-V2561
Genes (18): RARRES2, SLC35A1, KLF16, POLG2, TNFRSF1B, VCAN, SGMS1, PAXIP1, PLIN2, GNPAT, CUL2, LETM2, GAPDH, CEACAM1, SETBP1, SBF1, CDK12, MICAL2

Column: pcbi.1010761.s009.xlsx-Fib_GEMs-V2562
Genes (19): CTC1, ATP6V0A2, MNT, ZNF592, ADGRG1, GNB5, NHSL2, H1-4, ZSCAN9, RPS3A, BBS9, CBFA2T2, MAP3K7CL, SEC24C, EIF5A2, PTGDR, ARHGEF37, UBE2G2, IL32

Column: pcbi.1010761.s009.xlsx-Fib_GEMs-V2563
Genes (18): PCLAF, IFT38, NEK7, RIF1, ATP7A, B3GNT2, HCFC1, CNOT9, KIF2A, RBM48, NAPB, POMT1, FXYD6, SLC25A44, TASOR, PRPF3, ZNF439, STK38L

Column: pcbi.1010761.s009.xlsx-Fib_GEMs-V2564
Genes (16): USP33, ZNF264, SVIL, PPM1F, GPATCH2L, MAFK, MAST4, ZNF302, ANTXR2, NRG1, ITPRIPL1, XPO6, KLC1, FILIP1L, SETDB1, SULT1B1

Column: pcbi.1010761.s009.xlsx-Fib_GEMs-V2565
Genes (19): LAMB1, ABCA1, ZNF830, CYSRT1, RALGAPA1, HERC6, RHOQ, TLE3, ZNF567, NLRX1, SDC2, TBC1D15, NUP107, ATG2A, ATG14, CLIC5, ZNF445, SYTL3, ARHGEF7

Column: pcbi.1010761.s009.xlsx-Fib_GEMs-V2566
Genes (15): UBOX5, GCA, CLSTN3, RPS3, ZCCHC2, ACSL4, COL3A1, ATMIN, LYAR, CLK2, SETD2, INPP4A, OASL, TRIP12, DDIT3

Column: pcbi.1010761.s009.xlsx-Fib_GEMs-V2567
Genes (14): C6orf47, ARB2A, GDF15, ARL5B, TSLIG3B, MMP23B, USP24, NCKAP5L, NAPB, PPP1R3D, SNX27, RUNX1, NPC2, RAD9A

Column: pcbi.1010761.s009.xlsx-Fib_GEMs-V2568
Genes (16): USP9Y, CBFA2T2, IL1R2, KMT2C, ZNF747, TMEM127, CBX4, NEK7, CENPV, DHX8, HYCC2, CITED2, VCPKMT, HLX, RHOJ, ZNF561

Column: pcbi.1010761.s009.xlsx-Fib_GEMs-V2569
Genes (17): LY6G5C, B3GALT4, ATAD2B, DENND6A, CHCHD6, LRP1, DHFR2, L3MBTL3, SLC71A2, ZHX3, AGAP2, ZNF784, KCTD20, NAA25, PROCA1, RIMKLB, ZSWIM8

Column: pcbi.1010761.s009.xlsx-Fib_GEMs-V2570
Genes (17): POLG2, SETD2, KCNE1, CSTB, ZNF554, RBM43, PLBD1, DMXL1, SLC7A6OS, ZBTB43, RBM10, FMNL3, CAV1, FAM53B, SLC7A7, TUT1, PHKG2

Column: pcbi.1010761.s009.xlsx-Fib_GEMs-V2571
Genes (18): RCSD1, LPCAT4, PSD4, CGAS, CCDC174, HELZ2, AP1G1, ZNF280C, PNPLA2, GMFB, MASP1, DNAJC5, VPS37B, DENND4A, SYS1, SCN9A, TAS2R14, CYP3A5

Column: pcbi.1010761.s009.xlsx-Fib_GEMs-V2572
Genes (16): MKNK2, SLC30A4, NRAS, RFFL, RFLNB, PHACTR1, MMP14, ATP10A, PATL1, CD163, ANKRD49, NR3C1, SIK3, HERC4, ZNF407, NPLOC4

Column: pcbi.1010761.s009.xlsx-Fib_GEMs-V2573
Genes (16): POLR3A, CNST, MYO5A, UBXN7, RIGI, PPIL2, TMEM88, KDM2A, ZBED5, APAF1, RNF111, RPRD1A, RBM12, SETD6, PCNX1, IL17RA

Column: pcbi.1010761.s009.xlsx-Fib_GEMs-V2574
Genes (18): CDADC1, DUSP18, RPS6KA4, RASSF7, TRAPPC2, NMB, NUP107, H1-2, GLUL, MTSS1, ZNRF1, KLHL9, RYBP, NSUN5, ATXN7L3B, RFX1, SLC5A3, SLC9A8

Column: pcbi.1010761.s009.xlsx-Fib_GEMs-V2575
Genes (16): PAQR8, WIPF2, PCNX4, ATG13, TOB1, ZNF585B, HECTD4, INKA2, PDE4A, NBPF9, ATP6V1A, SDE2, YTHDC2, RASA1, CPEB4, GDF15

Column: pcbi.1010761.s009.xlsx-Fib_GEMs-V2576
Genes (18): GSPT2, LEMD3, BEST1, H2AX, TBC1D10B, CYB5D2, NSF, RSAD1, ZNF77, PPM1D, ARRDC2, ZNF76, PTGS1, C1QB, RABGEF1, ANGEL2, MAP1B, DTX3

Column: pcbi.1010761.s009.xlsx-Fib_GEMs-V2577
Genes (16): TSPAN13, OAS1, F13A1, PRRT3, ZNF43, INO80D, ZNF845, DCLRE1C, MFAP5, CORO1C, ABHD3, CEP120, POMC, ACSL4, INTS3, SLC25A40

Column: pcbi.1010761.s009.xlsx-Fib_GEMs-V2578
Genes (18): CXorf38, STEAP2, PCYT2, ZNF638, MEX3C, DSC3, CTBP2, PHC3, DFFB, ADH7, AGO3, NRF1, YTHDF3, CBX4, STARD4, RPP21, ASAP1, CEP192

Column: pcbi.1010761.s009.xlsx-Fib_GEMs-V2579
Genes (19): MCM3AP, C19orf33, H2BC11, C1GALT1, HPS1, OXSR1, H2AC6, ZNF251, ITGB8, SEL1L, HNRNPUL2, UVRAG, STARD9, IKBKB, UIMC1, FMR1, NIPAL3, NAPB, ANKRD27

Column: pcbi.1010761.s009.xlsx-Fib_GEMs-V2580
Genes (18): PPWD1, ZNF516, RANBP9, PIAS3, FTL, TAF1, ARIH1, RBMXL1, GABPB2, PTPN12, EID2B, CCDC80, ICOSLG, STRIP1, SSBP3, FBXO28, BOD1L1, ZNF708

Column: pcbi.1010761.s009.xlsx-Fib_GEMs-V2581
Genes (18): CCDC174, DUSP22, MDM2, CCDC88A, UBE2G2, ZNF136, LMNA, LRIF1, CCDC88B, OGG1, NBPF10, NPTN, FBXO34, SESN3, POFUT2, CCDC170, TTC39B, SESN2

Column: pcbi.1010761.s009.xlsx-Fib_GEMs-V2582
Genes (17): AREG, SH3BP2, SCAMP1, KDR, TMCC1, AURKB, ABHD2, ZNF181, VPS13B, SLC22A15, MBD2, KIAA0232, RASA4, STMN1, DNAJA4, PHC3, ATF7IP2

Column: pcbi.1010761.s009.xlsx-Fib_GEMs-V2583
Genes (17): SPAST, NR4A1, CD80, DHX40, SBNO2, ZNF124, TOB2, IGFBP6, MTO1, HIF1AN, FAM217B, ZC3H6, SLC2A13, CKLF, SMAD5, HPS1, SMCHD1

Column: pcbi.1010761.s009.xlsx-Fib_GEMs-V2584
Genes (19): MLKL, TCEANC, CREB3L2, PARD6B, FRY, NUMA1, RIPK2, SLC43A2, TTC7A, NXF1, AKAP10, CD93, HILPDA, CAPN3, STK39, SIRPA, C19orf38, SOD2, ZNF394

Column: pcbi.1010761.s009.xlsx-Fib_GEMs-V2585
Genes (19): TASOR, DENND1B, PATZ1, PELI1, FAM13A, DENND3, UQCC5, CALHM2, PTGDS, WDR6, FBXO48, UBAP1L, PYROXD2, CMIP, ZNF117, DUSP14, ITGA5, DDIT3, VPS13C

Column: pcbi.1010761.s009.xlsx-Fib_GEMs-V2586
Genes (19): ANTXR2, KIAA0232, CPAMD8, RFXAP, LGALS7, USP4, RAB5B, CSTA, GALC, PRKCD, IL17RA, NAMPT, MYL5, TFRC, CBFA2T2, MINDY1, ZSWIM6, HELQ, C12orf60

Column: pcbi.1010761.s009.xlsx-Fib_GEMs-V2587
Genes (18): ZBTB33, MYOM2, HERC3, ARL17B, VCPKMT, BLTP2, MFSD11, ACTA2, KLHL24, GCLM, DGKA, WWP1, XRN1, MAML1, TOP3A, KCNJ8, GPX1, ANXA3

Column: pcbi.1010761.s009.xlsx-Fib_GEMs-V2588
Genes (18): ATXN7, TRIB1, JARID2, EAF1, TLNRD1, TRMT6, SLC17A5, COL17A1, MCM7, FOSB, RLF, HIPK3, MED16, SERPINH1, ZNF740, CXXC1, ZBTB1, RPUSD2

Column: pcbi.1010761.s009.xlsx-Fib_GEMs-V2589
Genes (18): CDK13, NUP160, PMS1, GCNT4, DGCR6, HECTD4, KDM4B, PFN2, SPOPL, HS3ST3B1, OXSR1, SMIM14, PURA, VPS8, FAM219B, DDHD1, CD59, WDFY3

Column: pcbi.1010761.s009.xlsx-Fib_GEMs-V2590
Genes (16): PRKAA1, MRPS31, RNF135, MTO1, VPS39, NUDCD3, KAT8, B4GALT5, ZRANB1, GSN, SULT1A1, SUGCT, ANGEL2, SFMBT2, TMEM167B, ZNF879

Column: pcbi.1010761.s009.xlsx-Fib_GEMs-V2591
Genes (16): ABCG1, RNF216, TMEM170A, ZBTB48, QSOX1, TBC1D9, ZNF432, TNKS2, TSPAN5, KMT5B, TLK1, MTERF2, ITGA4, VSTM1, TFRC, ZNF814

Column: pcbi.1010761.s009.xlsx-Fib_GEMs-V2592
Genes (14): LEAP2, INO80D, IFITM1, GALNT10, TXNDC11, PRRT3, BICC1, PARD6B, SLC9A6, POLI, NBAS, PHKG2, VEGFA, VWA5A

Column: pcbi.1010761.s009.xlsx-Fib_GEMs-V2593
Genes (17): METAP1D, CSKMT, RFLNB, SLC39A10, VCL, MORC3, IKBKB, DNAAF9, NHLRC4, GOLPH3, ZCCHC3, KLHL2, ID1, AKTIP, TMEM181, CFD, H1-0

Column: pcbi.1010761.s009.xlsx-Fib_GEMs-V2594
Genes (18): INTS1, RIN3, NFE2, STK26, ZNF440, ACP3, NAPEPLD, ENO2, SLC2A6, CXCL9, VPS9D1, SLC18B1, LGALS8, R3HDM1, EPS15L1, RDH11, PIKFYVE, SNED1

Column: pcbi.1010761.s009.xlsx-Fib_GEMs-V2595
Genes (17): C2orf68, CSNK1G3, SLC8A1, NT5C2, SORD, MAD2L1, NKAPD1, SFR1, ZBTB44, SVIL, DENND5A, DNAAF9, EEIG1, CCDC152, TRIM8, HELLS, HDAC10

Column: pcbi.1010761.s009.xlsx-Fib_GEMs-V2596
Genes (17): ADH7, OSGEPL1, A2M, RBM41, GLYR1, SEL1L, NGLY1, STAG1, CAMK4, SRCAP, STAU2, ZNF800, DNAAF2, SH2D2A, CFH, PELI3, ECD

Column: pcbi.1010761.s009.xlsx-Fib_GEMs-V2597
Genes (14): ZNF236, RP9, MBD6, ADCY7, MSRB1, ZNF91, ZRANB1, ZNF554, PKN2, SUZ12, LYSMD3, SLC20A1, JADE2, AP3S2

Column: pcbi.1010761.s009.xlsx-Fib_GEMs-V2598
Genes (16): DNAJC5, ZFR, KIF5C, PABPC3, SCIMP, CCDC142, PTGR3, ING5, SOD2, RBMXL1, APOBEC3G, KLHL24, NGLY1, PRRX1, ZSCAN18, ST3GAL1

Column: pcbi.1010761.s009.xlsx-Fib_GEMs-V2599
Genes (16): PLPP5, EIF5A2, OTUD7B, SPTY2D1, KAT8, TAPBPL, CPD, NIN, C2CD4B, PPP6R1, PARD6A, P4HA2, ZNF816, KLHL9, STRN, ZNF280D

Column: pcbi.1010761.s009.xlsx-Fib_GEMs-V2600
Genes (16): MITF, EGLN3, IST1, ZNF644, TAF6L, IRGQ, GCNT1, ZKSCAN1, SLAIN1, MBTD1, PPP1R14B, ZNF524, EIF4E3, ZNF569, SPIDR, SYNPO

Column: pcbi.1010761.s009.xlsx-Fib_GEMs-V2601
Genes (16): AHCYL2, APOBEC3C, AGAP4, AGL, TGFBR3L, PIGB, NECAP1, STARD3, ALG12, UBQLN2, METTL4, CTSO, XIAP, MR1, SH3BGRL2, FASTKD5

Column: pcbi.1010761.s009.xlsx-Fib_GEMs-V2602
Genes (13): PCNX4, CERT1, ZNF248, IL1RAP, PRDX1, VTI1A, SCYL3, ARFGEF1, FRMD8, G2E3, MAFK, CLASRP, ENTPD4

Column: pcbi.1010761.s009.xlsx-Fib_GEMs-V2603
Genes (18): EEIG1, CEP162, TIMP3, RDH10, CHUK, ZCCHC3, PHF7, ANKRD42, BACE2, PARP6, ZBTB43, UVRAG, TARBP1, FEM1A, RIT1, INTS15, ZNF836, ABAT

Column: pcbi.1010761.s009.xlsx-Fib_GEMs-V2604
Genes (17): CKM, ZFAT, FRAT1, SST, ACE, PPFIA1, MYC, LYRM9, BCL2L11, NPPC, PREPL, AGO1, PHKG1, BCAS3, DTNBP1, MRE11, ACSS1

Column: pcbi.1010761.s009.xlsx-Fib_GEMs-V2605
Genes (14): TBC1D14, RBM33, MCM9, YBX3, OLFML2A, CIART, TFCP2, MSI2, TMEM120A, IRF8, FCF1, DYSF, RAD51D, CCN2

Column: pcbi.1010761.s009.xlsx-Fib_GEMs-V2606
Genes (18): SLC25A24, SLC2A14, KDM5C, ALG6, HSF4, RAB20, EMP1, C11orf96, AMMECR1, KDR, H1-2, TMEM164, SAMD9, SPOCK2, MSL1, LPIN2, PIK3C2A, ATF5

Column: pcbi.1010761.s009.xlsx-Fib_GEMs-V2607
Genes (18): CLIP4, OXSR1, GTF2H2C, ZNF665, PNPLA8, TXNRD1, NPIPB15, MPP7, TMEM164, C1orf56, ARIH2, CFL2, KLHL24, WWP2, PDLIM3, ANKRD36, CARD11, KSR1

Column: pcbi.1010761.s009.xlsx-Fib_GEMs-V2608
Genes (18): ZKSCAN2, TAOK1, DSTYK, TRRAP, TFRC, JAZF1, IRF8, SETDB1, OGG1, AP1G2, SERPINE2, IGF2R, COA6, TTLL4, WDR27, ERCC6L2, TASOR, ITGA5

Column: pcbi.1010761.s009.xlsx-Fib_GEMs-V2609
Genes (15): TYW1B, CXCL6, SLF1, DNAJC27, VHL, ZFHX3, LYSMD3, PTHLH, NFKBID, SLC26A2, FYCO1, PITPNC1, PLTP, BBC3, ZNF136

Column: pcbi.1010761.s009.xlsx-Fib_GEMs-V2610
Genes (10): SNRNP48, TMF1, SNTB1, GGA3, HFE, NAB1, TXN, NIPBL, MPP1, JAZF1

Column: pcbi.1010761.s009.xlsx-Fib_GEMs-V2611
Genes (15): CREBBP, DUSP23, DHX40, ARHGAP17, COXFA4L3, POLR1F, TASOR2, CDH23, FOXN2, PTGDR, WDFY1, ZNF839, IER2, RLF, ALG12

Column: pcbi.1010761.s009.xlsx-Fib_GEMs-V2612
Genes (16): CEP120, RSAD2, SYNE3, VAMP4, B4GALT1, RNF44, TRAF5, HEATR1, RIN3, HECTD4, CARS2, TCF20, ZNF821, ARHGAP19, LACTB, RAB33B

Column: pcbi.1010761.s009.xlsx-Fib_GEMs-V2613
Genes (15): DGKD, BTG2, LRRC37B, KMT2C, MRPL38, ATG7, ACKR1, CLASP1, UBAP1L, GRK5, POC1B, ANKH, NPW, HUS1, ATP2B4

Column: pcbi.1010761.s009.xlsx-Fib_GEMs-V2614
Genes (17): U2AF1, GATA3, PKIB, NLRP1, SMIM5, JCHAIN, EMP1, ZCCHC3, CD226, TLE1, EME2, NEK7, CCNB2, FANCB, SOX9, GAK, NRP1

Column: pcbi.1010761.s009.xlsx-Fib_GEMs-V2615
Genes (15): DOCK5, P2RY11, POLR3A, ZNF468, ZNF841, USP4, SYNE3, SLC30A7, SGK3, ATAD2B, PDE9A, ETNK1, ULK4, TMEM120B, NAAA

Column: pcbi.1010761.s009.xlsx-Fib_GEMs-V2616
Genes (17): C6orf47, IL17RB, BTBD9, SRGAP2, RBM27, TLR5, QSOX1, ATXN3, SLC49A3, DMGDH, CXCL14, AZI2, ICE2, KIZ, SLC38A12, FAM13B, MAP3K8

Column: pcbi.1010761.s009.xlsx-Fib_GEMs-V2617
Genes (16): INTS4, CPSF2, FHIP2B, ZNF549, RP2, ACAD8, MFSD8, EMSY, CAMTA2, SLC16A10, EBF1, OAS2, CCPG1, TTC9, SOAT1, DIP2B

Column: pcbi.1010761.s009.xlsx-Fib_GEMs-V2618
Genes (19): CREM, SLC39A9, SPRR2G, ZNF606, LRRC58, NFATC2IP, SUN1, SMAD1, WDTC1, PRR4, KLHL8, ZNF585A, SLC2A13, ZNF816, SFRP4, NAA25, PBRM1, ELL2, UBE2Q1

Column: pcbi.1010761.s009.xlsx-Fib_GEMs-V2619
Genes (17): PHC1, FUT8, P2RY11, FRYL, LIMA1, SOCS7, NLRC5, KIFC2, JOSD1, PLEKHN1, MED17, BBS2, EXD3, POLR1F, CD72, IGF2R, EGR1

Column: pcbi.1010761.s009.xlsx-Fib_GEMs-V2620
Genes (13): OSGIN2, LTC4S, SDR39U1, DUSP14, PDE7A, IQCB1, FRYL, TMED5, ITPRID2, ADAT2, MEF2C, ING3, APOLD1

Column: pcbi.1010761.s009.xlsx-Fib_GEMs-V2621
Genes (15): CFD, ZNF865, ZNF830, TUBB6, FBXO38, ZNF211, CDADC1, QRSL1, ZC3H6, FAM199X, NBR1, EGFL6, PAQR6, CTSL, DCAF15

Column: pcbi.1010761.s009.xlsx-Fib_GEMs-V2622
Genes (17): PLPP5, TOB2, NTNG2, TNFAIP6, RALGPS2, SSBP3, THAP5, ZIK1, KDM5D, STEAP1, PAPOLG, TBK1, IFI6, OXNAD1, GPD2, GUCY1A1, MACIR

Column: pcbi.1010761.s009.xlsx-Fib_GEMs-V2623
Genes (14): NPW, FAM219B, FOXJ3, PHF3, CNN3, ISG20L2, FCN1, SH2B3, CSF2, S100A7, ATXN7, OTUD7A, DIP2A, ARHGAP29

Column: pcbi.1010761.s009.xlsx-Fib_GEMs-V2624
Genes (16): PRMT7, FANCB, C21orf91, ACSL4, PPP1R35, SLC45A3, TUBB2B, MALL, ANKMY1, FBXO38, CAMK2D, ZBTB37, PPFIA1, GAK, YLPM1, ZNF445

Column: pcbi.1010761.s009.xlsx-Fib_GEMs-V2625
Genes (16): NBAS, KLHL8, TRPS1, MAP1A, PIBF1, SELENOP, BTBD9, ZXDA, METTL15, CREBBP, ABHD5, ZNF561, DAPK1, XAB2, CPA5, NR2C1

Column: pcbi.1010761.s009.xlsx-Fib_GEMs-V2626
Genes (16): FCHSD1, CCL2, ZNF646, HOXB4, TIFA, ADGRE2, TAF4, SMARCC2, TACC3, ARHGAP19, AQP9, RHBDD1, CRTC3, LAX1, ATP6V1B2, MYL11

Column: pcbi.1010761.s009.xlsx-Fib_GEMs-V2627
Genes (15): ADAMTS10, KRT18, TRIM25, EGFL6, ACOT7, KRT19, CCND1, NFKBIA, SFI1, IFRD1, NBPF19, MIA2, GPATCH2L, TBXAS1, BRSK1

Column: pcbi.1010761.s009.xlsx-Fib_GEMs-V2628
Genes (16): TMEM106A, ZBTB2, CDC42EP3, TFCP2, DPYSL2, FOXK2, UFL1, FCSK, ZNF600, PARP4, G0S2, HMG20A, ORC4, BCAS1, MCM5, CCL5

Column: pcbi.1010761.s009.xlsx-Fib_GEMs-V2629
Genes (18): PRRX1, PANK2, SLC39A10, BBS9, SLC37A3, LMO2, TXN, HDDC3, COX18, HERC2, PIK3R3, NSUN3, INTS6L, CCDC126, SLC16A10, RDH10, NRF1, RAB31

Column: pcbi.1010761.s009.xlsx-Fib_GEMs-V2630
Genes (16): MED13L, SBF2, ATOSB, SUPT6H, INTS1, EBI3, ZNRF1, RMND5A, IL10RA, ZDHHC21, FAM167B, PPP1R15B, PRR14L, CCL8, MIDEAS, PDP1

Column: pcbi.1010761.s009.xlsx-Fib_GEMs-V2631
Genes (16): CNKSR3, ALKBH6, PLEKHO2, YLPM1, BRICD5, DGKA, AHI1, THRA, CORO1C, DUS2, DENND4C, PHC3, CRACR2A, KCNA3, RAB2B, ECHDC2

Column: pcbi.1010761.s009.xlsx-Fib_GEMs-V2632
Genes (18): ETV2, FTH1, RNF44, TMEM168, ARL17A, ZNF880, NOXA1, P2RX7, PAXBP1, LEPR, CCNB1, PPP1R14B, TMEM176A, DCAF15, PAQR6, PIGA, ZNF502, VSTM1

Column: pcbi.1010761.s009.xlsx-Fib_GEMs-V2633
Genes (17): EED, MRPL1, CA13, TMCO6, RLN2, CCN2, ABHD17A, HERC6, ETS2, DBF4B, ACAA2, CDKAL1, PLAUR, VIRMA, SNX10, RBM12, MED1

Column: pcbi.1010761.s009.xlsx-Fib_GEMs-V2634
Genes (17): CDKN2A, RRM2B, PHACTR1, USP47, RCN3, ABCC10, OBI1, BNIP3, TRIM14, SLFN13, H6PD, SMG5, SERPINH1, USP12, ARMC2, CPT1A, PHTF2

Column: pcbi.1010761.s009.xlsx-Fib_GEMs-V2635
Genes (18): MAOB, IL1A, TIGD1, CTDSPL2, ZCCHC3, BCL3, PDE3B, LHFPL6, INO80D, PRRC2A, PMAIP1, VPS11, ZBTB2, USP10, SLFN12L, TRIB3, PGBD2, OLFML2B

Column: pcbi.1010761.s009.xlsx-Fib_GEMs-V2636
Genes (17): FCMR, EVI5L, DENND1B, TMEM41B, STS, GNG8, AFAP1L2, PDS5B, KLHL15, SLC36A4, ALG13, RERE, XPC, COL13A1, KIF5C, CLCA2, LY6G5C

Column: pcbi.1010761.s009.xlsx-Fib_GEMs-V2637
Genes (16): ERMP1, TTLL4, PHTF1, CCN1, DHX38, TRMT1, AMTN, SLMAP, CLN3, FBRS, CNOT9, CHN1, CSRP2, IFIT1, EDN1, MTMR3

Column: pcbi.1010761.s009.xlsx-Fib_GEMs-V2638
Genes (17): HMBOX1, DHRS3, GLMN, GRK3, BANP, NCDN, FBXL17, SLC25A20, ADHFE1, GZMA, TNFSF14, FNDC3A, CPNE7, SLC25A35, C2orf42, NUP50, AKT3

Column: pcbi.1010761.s009.xlsx-Fib_GEMs-V2639
Genes (17): CCAR2, RIPK2, SETDB1, PAXBP1, WARS1, JHY, ZNHIT6, CGAS, ZBTB22, PPIP5K2, ST3GAL2, SYNM, RNF103, SYTL2, ZNF117, SOS2, H4C8

Column: pcbi.1010761.s009.xlsx-Fib_GEMs-V2640
Genes (16): FOXJ3, BEX2, ANKRA2, STEAP2, GADD45B, ZNF573, RRM2, H1-2, UACA, STIM1, C2CD5, NUDT16, FAAP100, LPCAT4, TESC, WDR73

Column: pcbi.1010761.s009.xlsx-Fib_GEMs-V2641
Genes (17): ARIH2, IL2RB, RASGRP3, ZNF577, CD69, TRIM11, TMEM255B, PIK3R1, SLC26A2, PRKAB2, RFX3, ARSD, RASSF3, FAM53C, DENND4B, IPMK, CSRP2

Column: pcbi.1010761.s009.xlsx-Fib_GEMs-V2642
Genes (14): DOCK10, DGCR2, SETD1A, KIAA1143, RBM12, PPFIA1, DENND4C, CRKL, ZNF384, PDK1, NNT, TIMP2, G0S2, SULT1B1

Column: pcbi.1010761.s009.xlsx-Fib_GEMs-V2643
Genes (15): OTUD7B, COG8, CCDC88A, TTC33, PLEKHB1, RANBP9, ZNF398, BACH1, MAGEE1, SNX9, SRGAP2B, GMEB1, FAM117A, RAB9A, PDS5A

Column: pcbi.1010761.s009.xlsx-Fib_GEMs-V2644
Genes (17): ZRANB1, EXOC4, UNC119, VIRMA, ATXN2, STARD3, ZNF671, PLBD1, PLAGL1, SLC30A1, ZNF14, RAPGEF3, CEP85L, EXOC1, RGS9, VMO1, SDR39U1

Column: pcbi.1010761.s009.xlsx-Fib_GEMs-V2645
Genes (14): JOSD1, ERRFI1, RFX7, LYRM7, TSPOAP1, APP, MTMR12, ATXN7L3B, GABBR1, ATP11A, MIDN, PPP2R5A, SPRR2D, EPHA4

Column: pcbi.1010761.s009.xlsx-Fib_GEMs-V2646
Genes (17): GARRE1, TRIM5, POM121C, VRK3, SLC45A3, RFX7, XBP1, SLFN12L, ZNF573, STMN1, GPCPD1, GRIPAP1, AGO2, SAMD4B, LYRM1, CSF1, SAMD10

Column: pcbi.1010761.s009.xlsx-Fib_GEMs-V2647
Genes (17): SMIM8, SLFN13, UBE3D, TIRAP, SLC7A5, RASSF3, ZNF318, CARD11, ZBTB41, SYTL2, RANBP9, EVI5L, ZNF441, HEXIM1, DENND11, PDE12, HEXD

Column: pcbi.1010761.s009.xlsx-Fib_GEMs-V2648
Genes (18): PIKFYVE, C15orf40, MED13L, ZNF266, ZNF320, VIPR1, ZSWIM6, FHOD1, EGR1, MMP17, SPRTN, IGF2R, ZNF25, MDM2, LGALS3, IL33, ATXN7L1, GMEB1

Column: pcbi.1010761.s009.xlsx-Fib_GEMs-V2649
Genes (15): BHLHE40, ZNF506, FOXJ2, ZDHHC17, ATP8B4, KANSL2, IFRD1, USP10, IRAG1, DNAJC10, RNF19B, H2BC21, ADHFE1, EBI3, MAD2L1

Column: pcbi.1010761.s009.xlsx-Fib_GEMs-V2650
Genes (17): SLFN13, CES2, MID1IP1, STK39, ASPM, SMAD7, PHF21A, DUSP10, PWWP2A, TRPM2, TMEM106B, PGAP6, NIPAL3, CCL3L3, NTHL1, CDKN2C, SYT15

Column: pcbi.1010761.s009.xlsx-Fib_GEMs-V2651
Genes (17): BCOR, TUBE1, LDLRAP1, MMAA, BRSK1, BCL9L, TBP, DIP2B, FBXO42, CDK13, ZNF605, SPTY2D1, PRDM8, SLC25A40, ELP2, QRICH1, SOCS3

Column: pcbi.1010761.s009.xlsx-Fib_GEMs-V2652
Genes (18): PHTF2, TCHP, METTL22, RNF103, ATP10D, CBX7, RASA2, MMEL1, CSF2RB, NFE2L3, CATSPERG, NOMO1, KLHL24, OBI1, BAZ2B, SLC7A6OS, C19orf47, LY6G5C

Column: pcbi.1010761.s009.xlsx-Fib_GEMs-V2653
Genes (17): PUS7L, SNX22, PTCH2, RBP1, MYCT1, HES4, ZNF687, GARIN2, ZNF880, ADPRM, PDK1, DHX34, PHC3, PDPK1, LCAT, SLC9A6, ZNF383

Column: pcbi.1010761.s009.xlsx-Fib_GEMs-V2654
Genes (18): MMP2, PTP4A3, CNOT4, RNF169, HIPK3, ATP8B4, RALGPS2, NOL9, MMP12, RELL2, C20orf204, RCBTB1, ZNF200, MGLL, SNTB1, NISCH, CYP4V2, STXBP3

Column: pcbi.1010761.s009.xlsx-Fib_GEMs-V2655
Genes (18): OGT, ASPHD2, TTPAL, GNG11, NEK4, NTNG2, RP2, E2F3, ACYP2, KIZ, CLEC10A, ADAMTS1, PBX3, ZSWIM8, PPOX, SIGLEC10, MYOM2, DIPK2A

Column: pcbi.1010761.s009.xlsx-Fib_GEMs-V2656
Genes (19): NCF4, C2CD5, ZNF559, TBC1D31, SHROOM1, TBC1D25, RGS18, TOR1AIP2, TMEM181, PREPL, DYRK2, PAXBP1, TGFBRAP1, AKAP7, LYL1, OGT, CUL4B, ZNF274, PDE4D

Column: pcbi.1010761.s009.xlsx-Fib_GEMs-V2657
Genes (19): EGFL6, INAFM1, GK5, HMGCS1, ACTN1, TULP4, TUT7, ZNF646, CYP1B1, PREX1, S1PR1, XPO4, ZNF671, TRIP12, ZNF225, MPHOSPH9, MMRN1, GDF15, SLC2A11

Column: pcbi.1010761.s009.xlsx-Fib_GEMs-V2658
Genes (18): TMEM120A, XPO1, HDAC7, ZNF506, ATG13, TP53INP2, ITGA10, COCH, DDX51, PPM1N, MLKL, ZNF665, AKAP17A, FUOM, ZNF562, PCSK1N, ZDHHC1, TCTN3

Column: pcbi.1010761.s009.xlsx-Fib_GEMs-V2659
Genes (17): TFE3, ZNF597, PTGER2, FAM184B, IRAK4, PLAGL2, APOBEC3C, NR4A1, TC2N, MTMR9, SLMAP, HAUS3, ZNF566, CCAR2, DRC12, TRAF6, PKN2

Column: pcbi.1010761.s009.xlsx-Fib_GEMs-V2660
Genes (17): DNAJC10, TMEM167B, FBXO21, S100A14, CREBZF, NGDN, NEMP2, ZNF563, ERN1, RIC8B, TYMP, LIMS2, IRAG2, PRRC2A, ATF2, JUNB, GCHFR

Column: pcbi.1010761.s009.xlsx-Fib_GEMs-V2661
Genes (16): GOLGA8B, SIRAL2, SLC25A42, AREL1, CASD1, NQO1, VAV3, MARCKS, UGDH, PLA2G7, SLC7A5, VPS54, FPR2, LGMN, CENPF, SHTN1

Column: pcbi.1010761.s009.xlsx-Fib_GEMs-V2662
Genes (17): EAF1, GPNMB, MAP9, TTYH3, DIPK2A, ABCB4, ZCWPW1, TIAM1, KSR1, SRF, IL13RA2, PNPT1, IER5, ZNF527, SENP7, ALDH5A1, RAB20

Column: pcbi.1010761.s009.xlsx-Fib_GEMs-V2663
Genes (16): FBXO48, AMDHD2, TFF3, URI1, GNG11, MXI1, FRMD4A, ABHD10, MIDEAS, SLC25A35, MBD5, FAIM2, GOLGB1, GAB1, SOX9, RLN2

Column: pcbi.1010761.s009.xlsx-Fib_GEMs-V2664
Genes (17): ZNF557, DOCK11, MPPE1, LIN37, DLG1, GPATCH1, COL4A2, BKGD, ANKRD28, CSNK2A2, PRR5L, RAB30, DKK3, SERTAD3, VEGFA, SLC31A2, GGA3

Column: pcbi.1010761.s009.xlsx-Fib_GEMs-V2665
Genes (17): IL12RB1, SLF1, PUM1, TACSTD2, FBXW4, SEMA6B, YJEFN3, SLCO3A1, HEMK1, RBM27, ESAM, DYNC1LI2, ZBED4, RGS4, PRXL2A, KPNA6, SCAF4

Column: pcbi.1010761.s009.xlsx-Fib_GEMs-V2666
Genes (18): ANAPC1, GOLM2, YBEY, APOBEC3G, ACKR4, BIRC3, ZNF675, PLAG1, ATG9B, POLR3A, KLRG1, MGLL, AK9, NREP, MAP3K7, XRRA1, RAD51D, EBI3

Column: pcbi.1010761.s009.xlsx-Fib_GEMs-V2667
Genes (17): HELQ, CAVIN1, SMARCC2, KAT6A, RFXAP, SP2, MFHAS1, SMKR1, CLSTN3, ZNF395, TBKBP1, BTG2, AKR1C2, ARID1A, RBM15, ACAT1, KCTD2

Column: pcbi.1010761.s009.xlsx-Fib_GEMs-V2668
Genes (18): RNF111, TTC9, C11orf71, CKAP2, KLHL3, CD19, BRD10, KBTBD2, ZBTB49, NSUN6, POLRMT, PCDH17, LEAP2, TRMT10C, TNIK, CHD8, AKNA, TBC1D2B

Column: pcbi.1010761.s009.xlsx-Fib_GEMs-V2669
Genes (17): CDK11B, TYMP, IFI27, HOXB3, TTC31, CH25H, NT5C2, XYLT2, ABAT, OGFRL1, CREBZF, RPGR, NEIL2, GABBR1, KLRD1, S100A4, SLC39A10

Column: pcbi.1010761.s009.xlsx-Fib_GEMs-V2670
Genes (16): APOBEC3G, IRS2, YJU2B, TPRG1, PRKRIP1, IL12RB1, NAP1L5, FHIP2A, ZNF721, KMT2B, RAB33B, C21orf91, ZNF573, ZNF10, GLMN, ZNF384

Column: pcbi.1010761.s009.xlsx-Fib_GEMs-V2671
Genes (17): TSGA10, H2AC25, SNTB1, NLRP12, RAB5B, INSIG1, PTGDS, LMO7, GABARAP, RNF135, SPEF2, MAN2B2, ZNF540, HEXD, MSMP, ZNF417, ZNF277

Column: pcbi.1010761.s009.xlsx-Fib_GEMs-V2672
Genes (18): PRMT2IP, SLC17A5, KAT2B, OTUD5, LIN37, KDM1B, CACNA1A, PEAR1, SYK, ARMC2, EDNRB, RC3H2, CD81, MDC1, MMGT1, CSRP2, STRBP, EIF2AK3

Column: pcbi.1010761.s009.xlsx-Fib_GEMs-V2673
Genes (18): ARHGEF7, TBKBP1, PTAFR, IL1R1, RASSF2, ATXN7, CEP85L, SH3YL1, NOTCH2, ZDHHC2, RAB29, TFDP2, CLCN7, CKS2, RCAN2, SIK3, ZNF331, GCLC

Column: pcbi.1010761.s009.xlsx-Fib_GEMs-V2674
Genes (17): POLR2J2, CPA5, ARHGEF37, NPIPB4, LTN1, SP3, C9orf72, RANBP6, ZNF585B, PASK, ATMIN, ZNF264, TMEM182, ADAMTS4, HELZ2, NBPF19, SERTAD2

Column: pcbi.1010761.s009.xlsx-Fib_GEMs-V2675
Genes (18): ITGA6, IL6R, TBCD, POLR2A, STRADA, SELENOO, PPM1L, USP11, MPRIP, SETD4, IFI27, SENP1, C21orf91, EBLN2, PRR14L, GADD45B, DIP2B, SCAI

Column: pcbi.1010761.s009.xlsx-Fib_GEMs-V2676
Genes (17): USP7, MGST2, ZFP82, TNC, DKK3, STAMBPL1, PGGHG, RAB33A, ERCC5, ASB8, STRN3, MIGA1, KIAA1328, ZNF426, AP4E1, SLC6A16, C1orf21

Column: pcbi.1010761.s009.xlsx-Fib_GEMs-V2677
Genes (15): MYL2, LDLRAD4, SOCS1, PGGHG, TNKS2, DUSP18, ZEB2, LRIG1, NR2F1, TXNDC16, PIK3C3, CYB5D1, MLLT10, CKLF, H4C5

Column: pcbi.1010761.s009.xlsx-Fib_GEMs-V2678
Genes (17): TUBGCP2, CAPN12, ZBTB14, WDR76, NKD2, DBT, SH2D3A, SERTAD3, CEP350, KIDINS220, FBXO34, PPP3CB, KBTBD11, CAPS, PATZ1, VHL, PDE4DIP

Column: pcbi.1010761.s009.xlsx-Fib_GEMs-V2679
Genes (17): SEC24B, CCDC88A, NPHP3, CEP78, GPR84, PLAG1, SFR1, ITM2C, SCAF4, GPALPP1, TBC1D9, PPP3CB, NREP, KRABD2, PYHIN1, ANGPTL2, SEC23A

Column: pcbi.1010761.s009.xlsx-Fib_GEMs-V2680
Genes (17): FSD1, ZNF680, ZFHX3, FHIP2B, KDM1B, SAMTOR, VPS13A, MME, THAP2, NBPF3, DUSP1, RNF138, FBF1, MAP3K5, DLL4, ARHGAP12, PDK3

Column: pcbi.1010761.s009.xlsx-Fib_GEMs-V2681
Genes (17): ENPP2, PELI3, HSPH1, RNF44, PLAC8, VEZF1, SPINK5, ZSCAN18, MBTD1, YBX3, TMEM267, DENND2C, ATP11B, IFITM10, NRAS, ZNF296, ABHD17A

Column: pcbi.1010761.s009.xlsx-Fib_GEMs-V2682
Genes (18): SLC16A13, SOAT1, ACYP2, BLNK, BTLA, NAPEPLD, TCTA, AGGF1, NABP1, LMBR1L, C11orf96, OGFRL1, SULT1C4, RB1, MAP3K11, ICA1, KLRD1, GTF2H2C

Column: pcbi.1010761.s009.xlsx-Fib_GEMs-V2683
Genes (16): EPHA2, TFPI, COL17A1, ZNF549, PMS1, PPP1R15B, TCOF1, ZNF571, MFAP2, ZBTB7B, SLC25A38, FAM199X, RABGEF1, UBE4B, PTER, SLC25A42

Column: pcbi.1010761.s009.xlsx-Fib_GEMs-V2684
Genes (17): P2RX7, HSPH1, CALHM6, IGFLR1, PAXIP1, FAM76A, ZNF589, HSDL1, ZNF274, TVP23C, CMTR1, CWC22, CDK11B, CEPT1, NPRL3, TDRD7, SLC15A4

Column: pcbi.1010761.s009.xlsx-Fib_GEMs-V2685
Genes (14): ADNP2, LYPD3, AHNAK2, VPS9D1, XRCC4, DOP1B, USP25, LTBP4, HPS1, DSTYK, DENND10, TTC12, CYBRD1, TSPYL4

Column: pcbi.1010761.s009.xlsx-Fib_GEMs-V2686
Genes (19): SLC23A2, SULT1A1, RPAP2, ZNF585A, PPM1A, MAP4K4, ADAMTS10, TENT4B, CXCL12, UBXN2B, STMN1, GALC, GAN, CTSZ, ARL4C, ZNF738, KCTD21, KLHL3, DDX39B

Column: pcbi.1010761.s009.xlsx-Fib_GEMs-V2687
Genes (18): SERF1A, C12orf76, AP1AR, CTDSPL2, NRF1, WDR73, JAM2, ZNF275, EML3, IL12RB1, H1-4, NR2C1, MAP3K1, RNF216, ZYG11B, RSAD2, NDRG1, TNFRSF8

Column: pcbi.1010761.s009.xlsx-Fib_GEMs-V2688
Genes (16): BCAM, MAP3K12, ZNF76, APH1B, ADAMTS1, MICB, TAF3, TCTA, LMTK2, FAM117A, KIF3A, PPFIA1, DIDO1, WDFY2, ZNF776, TNFAIP6

Column: pcbi.1010761.s009.xlsx-Fib_GEMs-V2689
Genes (17): NTRK1, TMLHE, RHOV, VIPR1, BICC1, CCDC91, CERK, SENP7, SPINT1, THAP7, AP4E1, PSME4, FHIP2A, DRC8, GADD45B, GTF3C1, PLEKHA2

Column: pcbi.1010761.s009.xlsx-Fib_GEMs-V2690
Genes (14): ZNF668, GPR68, CIPC, RBM22, ZNF451, GABARAP, NUDT17, FOXJ3, SOS2, TTL, MAP2K4, ANO6, TNFAIP2, MED26

Column: pcbi.1010761.s009.xlsx-Fib_GEMs-V2691
Genes (16): RNF103, PDP1, SULT2B1, FOXN2, PXN, INHBA, PIBF1, FSCN1, THBS2, POM121C, LILRB3, ATP10A, TMEM191B, BCOR, SGTB, CCDC88A

Column: pcbi.1010761.s009.xlsx-Fib_GEMs-V2692
Genes (17): MLKL, ZNF721, YJU2B, RAB3GAP2, DYRK2, FSTL1, MYOM2, CA5B, CCNL2, CCDC50, WDR6, TRIB3, TNFRSF25, NISCH, ZSCAN9, ZNF276, MCF2L2

Column: pcbi.1010761.s009.xlsx-Fib_GEMs-V2693
Genes (19): TMEM182, TMEM191B, ZNF451, A2M, BAZ2B, DNAJC16, MICAL1, TIAM1, OSBPL11, GCA, SYNJ1, AGFG1, GTF2B, SLCO3A1, IKBKB, SRGAP2, CA11, ZSWIM4, INO80B

Column: pcbi.1010761.s009.xlsx-Fib_GEMs-V2694
Genes (16): MTMR4, CCNT1, ZNF684, DCAF1, PPP1R3F, RPP21, HEG1, SRGAP2, HSPA1A, FABP5, AP1G1, ISG20, PAPOLG, SAMD9L, BLVRB, TMEM45A

Column: pcbi.1010761.s009.xlsx-Fib_GEMs-V2695
Genes (18): NAA40, ERO1A, FILIP1L, ZNF761, SEMA3A, GALK2, QTMAN, ZNF26, COL9A3, CCDC71L, FPR2, CALCRL, ZYG11B, SERPINE1, RAPGEF2, ATG9A, RFLNB, ATP5MGL

Column: pcbi.1010761.s009.xlsx-Fib_GEMs-V2696
Genes (15): ZNF554, FBXW7, BRICD5, SMIM22, CES2, ZBTB20, HACE1, ZNG1B, ZNF773, BTN3A1, TTF1, PARP16, BTBD9, GLE1, CUTC

Column: pcbi.1010761.s009.xlsx-Fib_GEMs-V2697
Genes (15): MAPRE2, NOTCH4, SEC24B, TSPOAP1, CWC22, WDR54, CHFR, TASOR, ISG15, PRKAB2, PAPOLG, TYW1B, ATF2, ZKSCAN1, AGO4

Column: pcbi.1010761.s009.xlsx-Fib_GEMs-V2698
Genes (15): TOB2, SEC24D, ARK2N, USP6, PANK2, FAM174B, HINFP, CDH13, SIRAL2, ARL5B, FAS, ACAA2, SBNO2, B3GNT7, ZNF225

Column: pcbi.1010761.s009.xlsx-Fib_GEMs-V2699
Genes (18): SPATA20, ZBED4, LRP3, TBL1X, DISC1, GPR27, GFOD1, CRIM1, ZBED6, ITGA9, ZNF766, ZNF787, TSPYL2, COX4I2, GSE1, ZNF502, RNPC3, DPP8

Column: pcbi.1010761.s009.xlsx-Fib_GEMs-V2700
Genes (17): C6orf47, CTSO, ANKRD27, DOCK5, RFX5, ZSWIM9, ZNF790, PPM1D, FAM111A, EME2, VPS45, AXIN1, ZNF699, BEST1, HDAC4, KIAA1143, ZNF251

Column: pcbi.1010761.s009.xlsx-Fib_GEMs-V2701
Genes (14): NKRF, USP22, ZNF506, GRN, PLXDC1, SLC49A3, IFT38, CD14, GPR160, ZNF764, BLVRB, AP3M2, SMIM14, LFNG

Column: pcbi.1010761.s009.xlsx-Fib_GEMs-V2702
Genes (16): NTRK1, SH3BP2, AGA, FMR1, PAEP, CCL11, CNST, TMEM86B, CUTC, FAM13B, NGDN, ITGA2, HYCC1, ITGB6, PTCH2, PABPC3

Column: pcbi.1010761.s009.xlsx-Fib_GEMs-V2703
Genes (16): SSBP3, CENPB, MCPH1, ZNF7, MATN2, FBXL20, FST, GSAP, NCOA1, VPS53, SEC24A, LPGAT1, PIAS3, PGD, RMND5A, NBPF14

Column: pcbi.1010761.s009.xlsx-Fib_GEMs-V2704
Genes (17): NEU3, HYCC1, IL1RN, COL3A1, DIPK2B, ABHD10, KDM6B, CDS2, PERP, NKD2, OPN3, SH2D3A, CPVL, PBXIP1, CYB5R5, CLDN11, CMTM4

Column: pcbi.1010761.s009.xlsx-Fib_GEMs-V2705
Genes (18): TMEM33, USP7, SYMPK, LYN, PIK3C2A, FIBIN, HELQ, FSCN1, PRKACA, GOLGA8Q, OSGEPL1, CCNT1, PDPR, CABLES2, JAK3, RUNX3, FBN1, ATG16L1

Column: pcbi.1010761.s009.xlsx-Fib_GEMs-V2706
Genes (15): FRAT1, ARRDC3, ABI3BP, HDAC9, ZNF16, HPS3, RIF1, HTT, RNF214, LARP4B, GSTP1, CPEB4, DCAF15, SLITRK4, PMP22

Column: pcbi.1010761.s009.xlsx-Fib_GEMs-V2707
Genes (17): FXYD6, APC, AKR1C2, ERMAP, UGGT1, PRKX, MLXIP, SLC25A20, TRAFD1, INPPL1, FABP3, PCED1B, ZNF638, PHAF1, PSEN1, PPP1R12C, CLOCK

Column: pcbi.1010761.s009.xlsx-Fib_GEMs-V2708
Genes (16): MDM4, LASP1NB, SLC2A3, PELI1, ZNF317, CHML, FAM13C, CACNA2D4, C5AR2, SPHK1, RABEP2, BTN3A3, BTG1, HILPDA, LTC4S, PLEKHO2

Column: pcbi.1010761.s009.xlsx-Fib_GEMs-V2709
Genes (18): TUBA1B, SLC16A13, TTL, ATP6V1A, PTCH2, ZNF841, PRR5L, ATAD2, AQR, DUOX1, DIP2A, NFATC2IP, LGALS2, CARF, QRICH1, DKK1, LRIG1, ZNF644

Column: pcbi.1010761.s009.xlsx-Fib_GEMs-V2710
Genes (15): TMEM167B, UBQLN2, EXOC4, VPS13B, RNF125, NAAA, MAP4K5, P4HA2, ZSCAN18, AGR2, AMMECR1, EXOC2, EMILIN2, IRF7, UBR2

Column: pcbi.1010761.s009.xlsx-Fib_GEMs-V2711
Genes (16): TBP, STAT6, PMAIP1, PNPLA2, POM121C, DIS3, RIPOR2, MZF1, EDEM1, POSTN, CKM, RBSN, POU2F2, CD81, ERCC5, UXS1

Column: pcbi.1010761.s009.xlsx-Fib_GEMs-V2712
Genes (18): ZNF862, NR2F1, CLASRP, GSTP1, LCN2, TACSTD2, TRIM33, PLPPR2, IER2, IPO8, DYNLL2, ENO3, BAMBI, AXIN1, JUNB, RAB27A, ZDHHC1, DBF4

Column: pcbi.1010761.s009.xlsx-Fib_GEMs-V2713
Genes (18): TEPSIN, SOBP, MRE11, FBXO31, RNF135, MPHOSPH9, SPRY1, ADM, RFX1, ZNF350, CCL20, VPS26B, SLC39A9, ZNF786, SNX30, LTBP4, SF3A2, POLG2

Column: pcbi.1010761.s009.xlsx-Fib_GEMs-V2714
Genes (16): COX18, MFGE8, JDP2, EXOG, ZNF335, CPT1A, EXOSC6, KDM6B, EGR1, VILL, SH2B1, USP11, PRPF39, SYK, UBR4, CRACR2A

Column: pcbi.1010761.s009.xlsx-Fib_GEMs-V2715
Genes (15): RNPC3, ZNF148, C1orf56, G2E3, TBC1D20, ROBO4, PRRT3, SLF2, TBC1D19, CCDC170, KBTBD3, ZNF544, TMEM116, SVIL, FCSK

Column: pcbi.1010761.s009.xlsx-Fib_GEMs-V2716
Genes (17): PECR, SAT1, DBF4, EXOC8, KLHL36, ZNF248, RRAGD, ZNF525, ATP10D, TMLHE, NRP2, ID2, OSBPL5, TYW5, ULK2, NPL, MDFIC
